Paper: PMC12578384
Gene lists read by software from the paper's tables and supplementary files (Rummagene). Names were converted to human gene symbols, whatever the organism studied; row order is not kept.

Column: jci-135-194080-s258.pdf-6-pg_ml
Genes (9): CALCA CCL2 CCL5 CXCL10 CXCL9 IL4 IL5 IL6 LIF
